Source: Rummagene, which extracts columns of genes from supplementary tables. Genes are given as human symbols even where the study used another organism, and not in the table's order.

Genes (20): MMP19 KAT7 KAT8 IL17A MMP11 HMGB3 MMP1 MMP2 MMP15 IL17RA GAPDH MMP7 MMP13 FOXM1 SOX9 EP300 HMGA1 KLF5 MMP9 KAT2B
Column: OncolRes-32-31053-s001.docx-0-Name

Paper: PMC10972722
